Gene lists read by software from the paper's tables and supplementary files (Rummagene). Names were converted to human gene symbols, whatever the organism studied; row order is not kept.

Genes (212): ACTB, ADGRB1, ANGPT1, ANGPTL4, ANPEP, B2M, BIRC5, BMP2, BMP4, BMX, CAV1, CCL15, CCL2, CCN1, CCN2, CD40, CD44, CD59, CDH2, CDH5, CDKN1A, COL18A1, COL4A3, CSF1, CSNK2A1, CTNNB1, CTSD, CXCL1, CXCL10, CXCL12, CXCL13, CXCL14, CXCL2, CXCL5, CXCL6, CXCL8, CXCL9, CXCR4, DNM2, EDIL3, EDN1, EFNA1, EFNA3, EFNB2, EGF, EGFR, EGR1, EPHA2, EPHB4, ETS1, FGF9, FGFR3, FLT1, FLT3, FN1, FOXO4, FZD5, GAB1, GAPDH, GJA1, GREM1, GRP, HBEGF, HEY1, HGF, HHIP, HMOX1, HPSE, HRAS, ICAM1, ID1, ID3, IFNG, IGF1, IGF1R, IGF2BP2, IGF2BP3, IL10, IL12A, IL12B, IL15, IL17F, IL1A, IL1B, IL20, IL6, ILK, ITGA1, ITGA2, ITGA4, ITGA5, ITGA6, ITGAV, ITGB1, ITGB3, ITGB4, JUNB, KDR, KIT, KITLG, KLF5, KLK3, KLK5, LAMA5, LEF1, LEP, MAP3K5, MAP3K7, MAPK14, MAPK7, MCAM, MET, METAP2, MGAT5, MMP1, MMP13, MMP2, MMP3, MMP7, MMP9, MYC, NFKB1, NOS3, NPPB, NPR1, NR4A2, NRG1, NRP1, NRP2, OSM, PDGFA, PDGFB, PDGFRA, PDGFRB, PDPK1, PF4, PGF, PIK3CA, PLA2G3, PLA2G6, PLAT, PLAU, PLAUR, PLCG1, PLG, PLXDC1, PPARA, PPARD, PPARG, PPBP, PRL, PROK1, PROK2, PTEN, PTGS1, PTGS2, PTHLH, PTK2B, PTN, PTPRB, RAC1, RAD50, RAF1, RELA, RHOB, RHOC, RPS6KB1, S100A4, SDC1, SELE, SERPINB5, SERPINC1, SERPINE1, SERPINF1, SIRT1, SMAD5, SOX17, SP1, SPARC, SPHK2, SPINK5, SPP1, SSTR2, STAB1, STAT3, TEK, TFPI2, TGFA, TGFB2, TGFBR1, THBS1, TIE1, TIMP1, TIMP2, TIMP3, TNF, TNFAIP2, TNFAIP3, TNFRSF1A, TNFRSF1B, TNFRSF25, TNFSF10, TNFSF11, TNFSF15, TNNI3, TP53, TYMP, VEGFA, VEGFB, VEGFC, VEGFD, WT1
Column: pbio.3000991.s012.xlsx-S11C_Fig-Unnamed_0
Caption: were performed for western blot experiments with consistent results. Representative images were shown. See **S1 Data**  Original numerical data and quantitative analysis supporting all figures in this article.(XLSX)  Click here for additional data file

Paper: PMC7755189
